Source: Rummagene, which extracts columns of genes from supplementary tables. Genes are given as human symbols even where the study used another organism, and not in the table's order.

Genes (5): TMPRSS2 ANO1 HMGCR PIKFYVE EEF1A1
Column: main.nxml--Targeting_host_factors
Caption: Mesylate and Nafamostat Mesylate, are being tested in over a dozen of clinical trials (**Table 1**)  Examples of host-directed therapeutics against COVID-19 undergoing clinical trials(https://clinicaltrials.gov/ct2/home)PIKFYVETMPRSS2ANO1EEF1AHMGCREIF4A

Paper: PMC8379091
